Gene lists read by software from the paper's tables and supplementary files (Rummagene). Names were converted to human gene symbols, whatever the organism studied; row order is not kept.

Genes (20): LY75 BNIP3 LIMS3 EFEMP1 SPON1 TMSB15B NETO2 ESM1 GNB4 SULF2 TSHZ3 NAP1L5 CAVIN2 CCL20 IL1B LUM SOSTDC1 CDH11 PDE4B CLDN10
Column: ol-20-04-11866.nxml--A_Upregulated_DEGs
Caption: were validated by comparing 28 PNI and 22 non-PNI tumors in the GSE102238 dataset (**Table VII**)  Validation results using 28 PNI and 22 non-PNI tumors in the GSE102238 datasetGeneUpregulated DEGsBNIP3EFEMP1GNB4NETO2LY75TSHZ3LIMS3TMSB15BNAP1L5CLDN10Downregulated DEGsSPON1CDH11SDPRSOSTDC1LUMIL1BESM1CCL20SULF2PDE4BB, DEGs from KEGG pathwaysVasopressin-regulated water reabsorption (upregulated)DYNC1I1CREB5DYNC2H1PPAR signaling pathway (downregulated)MMP1PCK1FABP3CD36ACOX2Pathways in cancer (downregulated)CXCL12GNGT1FZD4GLI1FGFR1ARFLT3IGF1CTNNA2GNG4FGF2C, Hub genesGenesNPSR1CCR5PDE4DTEKPGRTNS1MAPTUBE2E1WWTR1TGFB2PRKG1SNCAITPR1MITF

Genes (19): GLI1 PRKG1 FGF2 CCR5 ITPR1 NPSR1 FGFR1 TEK PGR TNS1 TGFB2 MAPT AR GNB4 FLT3 UBE2E1 WWTR1 MITF SNCA
Column: ol-20-04-11866.nxml--Gene

Genes (53): FGF2 MAPT BNIP3 AR IL1B FGFR1 PCK1 DYNC2H1 DYNC1I1 GNG4 TSHZ3 WWTR1 FZD4 LUM GNB4 CXCL12 ACOX2 TEK TMSB15B IGF1 PDE4D SULF2 FLT3 NPSR1 CD36 UBE2E1 NAP1L5 CAVIN2 PRKG1 SPON1 LY75 FABP3 CTNNA2 CLDN10 MMP1 GNGT1 SNCA CCR5 EFEMP1 CREB5 MITF TGFB2 CDH11 SOSTDC1 ESM1 NETO2 GLI1 CCL20 PDE4B TNS1 LIMS3 ITPR1 PGR
Column: ol-20-04-11866.nxml--A_Top_10_DEGs_upregulated_and_downregulated

Paper: PMC7405440
